Source: Rummagene, which extracts columns of genes from supplementary tables. Genes are given as human symbols even where the study used another organism, and not in the table's order.

Genes (6): SLC10A1, ABCB11, SLC27A5, CYP7A1, NR0B2, NR1H4
Column: main.nxml--Gene
Caption: analyzed by the formula 2−ΔΔCT. Primer sequences used in the study are shown in **Table.1**  Primers used in studyFXRSHPCYP7A1BACSBSEPNTCPβ-actin

Paper: PMC10534105
